Paper: PMC6683428
Gene lists read by software from the paper's tables and supplementary files (Rummagene). Names were converted to human gene symbols, whatever the organism studied; row order is not kept.

Column: 11689_2019_9278_MOESM2_ESM.docx-0-Genetic_Mutations
Caption: or likely pathogenic de novo or inherited variants in other ID-associated genes (Additional file **2**)  Gene groups and participant numbers recruited to the BINGO study. (DOCX 12 kb)
Genes (16): ZDHHC9 ARID1B SMARCA2 DLG3 EHMT1 SHANK1 KAT6B TRIO SETD5 CASK SHANK3 STXBP1 DDX3X PAK3 DYRK1A CTNNB1
